Paper: PMC9483842
Source: Rummagene, which extracts columns of genes from supplementary tables. Genes are given as human symbols even where the study used another organism, and not in the table's order.

Column: Table3.DOCX-0-Supplementary_Table_III_Top_50_upregulate_genes_in_DFSP; Table3.DOCX-0-Supplementary_Table_III_Top_50_upregulate_genes_in_DFSP_1
Caption: Click here for additional data file
Genes (49): PCDH18, NRXN3, ALX4, ASPN, FHAD1, OAF, CHST2, SPRY4, PPM1E, GPX8, PDE10A, TRO, CHN1, CAPN5, CDH11, ADAMTS6, GPR173, PDE7B, CRACD, LONRF2, GASK1B, PEAK1, WDR86, ITGA11, TMEFF1, AFF3, FAM20A, SV2A, PTPRG, CHST1, KIAA1755, COL26A1, ADAM12, SLC10A4, AFAP1, GABRR1, IKBIP, HHIPL1, RNF157, CAMK2A, THY1, TMEM59L, FBN2, CRMP1, GPR137C, CXCL13, BPI, SULF1, DNAJC12

Column: Table2.DOCX-0-Supplementary_Table_II_Top_50_downregulate_genes_in_DFSP; Table2.DOCX-0-Supplementary_Table_II_Top_50_downregulate_genes_in_DFSP_1
Caption: Click here for additional data file
Genes (50): PLEKHH1, PLXNB1, SMG1, FBXL16, PHLDB3, NFKBIZ, ATL2, RFX2, VPS13D, ERMP1, CARMIL3, AWAT2, CCDC120, HSD11B2, ZDHHC11, ITPR2, SH3GLB2, EDAR, EPN2, IL6, RALGDS, HBB, DOCK3, NHSL3, SNCA, HSBP1L1, TACC2, LMNTD2, RDH13, C2CD4B, ZNF273, COX6B2, HBA2, SYTL1, TPPP, SLC4A11, CAMK2B, TOP6BL, PGCKA1, EML2, DGAT2L6, HBA1, IGSF9, PPP2R5A, LONRF1, CDA, ITGB6, C1orf74, SELE, PM20D1
